Gene lists read by software from the paper's tables and supplementary files (Rummagene). Names were converted to human gene symbols, whatever the organism studied; row order is not kept.

Genes (6): GAPDH, ALKBH5, METTL5, RBM15B, G3BP1, IGF2BP3
Column: 12916_2021_2148_MOESM1_ESM.docx-0-Gene_Name
Caption: to quantify the extracted RNA. Meanwhile, the extracted RNA with an A260/A280 ratio between **1**  Additional file 1: Table S1. Primer sequences of the samples from the NCC cohort for qPCR. Table S2. The descriptions of the 30 m6A regulators collected in this study. Table S3. Univariable and multivariate Cox regression of m6A score and clinicopathological characteristics and relapse free survival in SCLC

Genes (30): METTL16, YTHDC1, HNRNPC, FMR1, RBM15, WTAP, METTL5, RBMX, HNRNPA2B1, IGF2BP2, G3BP1, METTL3, YTHDF2, IGF2BP1, EIF3A, ZCCHC4, ALKBH5, G3BP2, ELAVL1, PRRC2A, METTL14, YTHDC2, YTHDF3, VIRMA, YTHDF1, ZC3H13, RBM15B, CBLL1, IGF2BP3, FTO
Column: 12916_2021_2148_MOESM1_ESM.docx-1-Official_symbol

Paper: PMC8607595
